Paper: PMC11467350
Source: Rummagene, which extracts columns of genes from supplementary tables. Genes are given as human symbols even where the study used another organism, and not in the table's order.

Column: 41598_2024_74242_MOESM3_ESM.pdf-0-TNFRSF4
Genes (46): ABI3, AOAH, ARHGAP15, ATP5MF, BTK, C1QB, C8G, CD37, CD72, CEBPG, CHCHD10, CLEC12A, CTRL, DENND1C, DOK2, DPEP2, FOLR2, HAVCR2, HK3, IL10RA, ITGAL, ITGB2, LAT, LILRB1, LILRB4, LIME1, LIN37, MRPL2, NDUFV1, NR1H3, PDCD5, PIK3R6, PLA2G2D, PRELID1, RASAL3, RILP, RPS19, RPUSD1, SHARPIN, SIGLEC7, SLC7A7, SNAI3, SPI1, TBX21, TMEM52, VAMP5

Column: 41598_2024_74242_MOESM6_ESM.xlsx-positive-Query
Genes (91): ABI3, ADAP2, ADORA3, AIF1, AOAH, APOC1, APOC2, APOE, ARHGAP15, ARHGAP45, ARRB2, ATP5MF, BTK, C1QA, C1QB, C8G, CD300LF, CD37, CD4, CD72, CD79B, CEBPA, CEBPG, CHCHD10, CLEC12A, CTRL, CYTH4, DENND1C, DOK2, DPEP2, FCGR1A, FERMT3, FOLR2, FTL, GMFG, GNGT2, HAGHL, HAVCR2, HCST, HK3, IL10RA, IRF5, ITGAL, ITGB2, LAIR1, LAPTM5, LAT, LILRB1, LILRB4, LIME1, LIN37, LSP1, LST1, LTA, LY86, LY96, MATK, MRPL2, NDUFV1, NR1H3, OSCAR, PDCD5, PIK3R6, PKD2L1, PLA2G2D, PLEKHO2, PRELID1, PTCRA, PTPRCAP, RASAL3, RILP, RPS19, RPUSD1, SHARPIN, SIGLEC1, SIGLEC7, SIGLEC8, SLC37A2, SLC7A7, SNAI3, SPI1, TBX21, TIPE2, TMEM52, TNFRSF4, TREM2, TYROBP, USF2, VAMP5, VPREB3, WAS
